Paper: PMC10053147 (part 1 of 5)
Gene lists read by software from the paper's tables and supplementary files (Rummagene). Names were converted to human gene symbols, whatever the organism studied; row order is not kept.

Column: 13059_2023_2898_MOESM3_ESM.xlsx-CRISPRko-Gene; 13059_2023_2898_MOESM4_ESM.xlsx-Raw_counts_CRISPRko_3D-Gene
Caption: genes using the following approaches: (1) 184 high-confidence INQUISIT level 1 (INQ_1) target genes [**3**]  Additional file 3: Table S2. sgRNA sequences. Sequences of sgRNAs used in various CRISPR screens in this study
Genes (1415): AAMP, ABHD8, ABI3BP, ABRAXAS1, ACAT1, ACO2, ACOT12, ACTN1, ADAM15, ADAM29, ADAMTS15, ADAMTS9, ADAP2, ADCY3, ADCY9, ADGRA2, ADGRD2, ADGRG7, ADIPOR1, ADRB3, ADSL, ADSS1, AFF4, AHI1, AHRR, AKAP1, AKAP12, AKAP7, AKAP9, AKR1C1, AKR1C2, AKR1C3, AKR1C4, AKR1C8, AKT1, AKTIP, ALK, ALS2CL, ALX1, AMDHD2, AMFR, ANKFN1, ANKIB1, ANKLE1, ANKRD16, ANKRD34A, ANKRD34B, ANKRD35, ANKRD55, ANO1, ANO8, ANP32E, ANXA11, ANXA13, AOPEP, AOX1, AP2A2, AP4B1, AP5B1, APC, APH1A, APLNR, APOBEC3A, APOBEC3B, APOBEC3D, APOBEC3F, APOC1, AQP4, AQR, ARCN1, ARHGAP18, ARHGAP27, ARHGAP32, ARHGDIB, ARHGEF19, ARID2, ARL17A, ARL17B, ARL8B, ARMC3, ARMC6, ARPC2, ARRDC3, ASB13, ASB4, ASCC2, ASCL2, ASTN2, ATAD2, ATAD5, ATE1, ATF4, ATF7IP, ATG10, ATM, ATP13A1, ATP2B4, ATP5F1A, ATP5ME, ATP6V0A1, ATR, ATXN1, ATXN10, ATXN7, AZGP1, AZI2, AZIN1, B2M, B3GNT2, B3GNT4, BABAM1, BAG3, BAIAP2L2, BANF1, BARX2, BAZ1B, BBS1, BBS2, BCKDHB, BCL2L15, BDH2, BECN1, BEST2, BHLHE40, BICDL1, BMI1, BOLA1, BORCS8, BORCS8-MEF2B, BRCA1, BRCA2, BRD9, BRF2, BRIP1, BRIX1, BRMS1, BTN2A1, BTN2A2, BTN3A1, BTN3A2, BZW1, C11orf65, C11orf68, C16orf95, C1QTNF1, C21orf91, C22orf31, C5orf15, CACNA1A, CADPS, CALML3, CALML5, CALR, CANT1, CAPNS2, CARD10, CASD1, CASKIN1, CASP10, CASP8, CASZ1, CATSPER2, CATSPERB, CATSPERT, CAVIN1, CBX2, CBX4, CBX6, CBX8, CBY1, CCDC117, CCDC12, CCDC127, CCDC170, CCDC18, CCDC38, CCDC40, CCDC43, CCDC87, CCDC88C, CCDC91, CCHCR1, CCND1, CCNE1, CCNF, CCR10, CCR2, CCT3, CCT4, CCT6A, CCT7, CCT8, CD151, CD160, CD2, CD274, CD58, CDC25A, CDC27, CDC40, CDC5L, CDCA7, CDCA7L, CDH1, CDH2, CDHR5, CDK4, CDK5RAP3, CDKAL1, CDKN2A, CDYL2, CEND1, CENPO, CENPS, CENPS-CORT, CES1, CFAP251, CFL1, CFLAR, CHD1L, CHD4, CHD9, CHEK1, CHEK2, CHID1, CHML, CHMP2A, CHMP6, CHN2, CHST9, CIART, CIB4, CILP2, CIMIP2C, CIROZ, CITED4, CKMT2, CKS1B, CLBA1, CLEC18A, CLIP4, CLK1, CLK2, CLPTM1L, CLTC, CMC1, CMC2, CMSS1, CMTR2, CNTD1, CNTNAP1, COA3, COASY, COIL, COL1A2, COL26A1, COL8A1, COMMD3, COMMD3-BMI1, COMP, COPA, COPB1, COPE, COPS2, COPS4, COPS6, COPS8, COPZ1, COQ2, COQ5, CORO7, CORO7-PAM16, COX11, COX6A1, CPLX1, CPNE1, CPOX, CPSF2, CPT1A, CPVL, CRACR2B, CREB5, CREBBP, CRHR1, CRIP2, CRISPLD1, CRLF1, CRLF3, CRTC1, CSDE1, CSE1L, CSNK1E, CSRP1, CST6, CTDNEP1, CTLA4, CTSD, CTSW, CUL5, CUX1, CXXC4, CYBRD1, CYP2D7, CYP51A1, DAND5, DAP3, DCAF17, DCAKD, DCBLD2, DCLRE1B, DCPH1, DCST2, DDA1, DDAH1, DDB1, DDR1, DDX10, DDX18, DDX46, DDX49, DDX51, DEAF1, DESI1, DFFA, DGKQ, DGLUCY, DHFR, DHPS, DHRS3, DHX29, DLGAP2, DLX1, DLX2, DNAAF19, DNAJA3, DNAJC1, DNAJC27, DNAL4, DNASE1, DNASE2, DNM2, DNMT3A, DPM3, DRAP1, DRD4, DUSP4, DYDC2, DYNC1H1, DYNC1I2, DYNLL1, DYNLRB2, E2F3, EBF1, EBLN1, ECT2, ECT2L, EDEM1, EDEM2, EDN1, EEF1AKMT2, EEF2, EFEMP2, EFNA1, EFNA3, EFNA4, EFR3B, EFTUD2, EHBP1L1, EHD1, EIF1AD, EIF2B4, EIF2S2, EIF3A, EIF3B, EIF3D, EIF3F, EIF3G, EIF3H, EIF3I, EIF4A3, ELK3, ELL, ENDOV, ENPP7, ENTREP3, EOMES, EP300, EPB41L4A, EPB41L5, EPS8L2, ERAP1, ERAP2, ERBB2, ERCC1, ERGIC2, ERH, ERLIN2, ESR1, ESRRG, ETF1, ETNK2, EVI2B, EWSR1, EXO1, EXOSC10, EXPH5, EZH1, FAM114A1, FAM149B1, FAM174B, FAM91A1, FANCC, FANCM, FAR2, FARSA, FAT4, FBH1, FBLN1, FBLN5, FBXO16, FBXO31, FBXO32, FBXO8, FBXW12, FBXW9, FDPS, FERMT1, FES, FGF10, FGFR2, FH, FIBP, FILIP1L, FIS1, FKBP8, FLACC1, FLI1, FLOT1, FMNL1, FMOD, FNDC3B, FOXA1, FOXC2, FOXI1, FOXL1, FRY, FSCN2, FSTL4, FTO, FTSJ3, FURIN, G6PC3, GABBR1, GAD1, GADD45GIP1, GAL, GALNT16, GAPT, GAR1, GATA3, GATAD1, GATAD2A, GATC, GATD1, GBA1, GCAT, GCDH, GCN1, GDAP2, GDF15, GDF9, GDI2, GET3, GFOD1, GFUS, GHDC, GHR, GHSR, GLI2, GLIS2, GMIP, GNL3, GOLGA5, GOLT1A, GON4L, GORASP2, GOSR1, GOT1L1, GPATCH2, GPBP1, GPBP1L1, GPCPD1, GPR156, GPR37L1, GPR68, GRHL2, GSDME, GSE1, GSK3B, GSTCD, GSTM1, GSTM2, GSTM3, GSTM4, GSTM5, GTF2IRD2B, GTF3C4, GTPBP1, GTPBP10, GTPBP3, H2AC20, H2AC21, H2AX, H2BC13, H2BC21, H2BC5, H4C13, H4C15, H4C16, HABP2, HAO2, HAPLN4, HAT1, HAUS8, HCFC1R1, HCN1, HCN3, HCRT, HDDC3, HEATR1, HELQ, HEPACAM2, HEXIM1, HIBADH, HIPK1, HJV, HLA-A, HLF, HMOX2, HNF4G, HNRNPC, HNRNPK, HNRNPM, HNRNPU, HOMER3, HOOK2, HPSE, HRAS, HRK, HROB, HS2ST1, HSCB, HSF2, HSPA13, HSPA4, HSPA9, HSPE1, HTRA1, HYCC2, ID4, IER2, IER3, IFI30, IFNE, IFNGR1, IFNGR2, IFT172, IGFBP5, IGSF21, IL15RA, IL2RA, IL6ST, IMP3, INF2, INHBB, INSL3, INTS12, INTS9, IPO9, IQCN, IRF1, IRF2, IRF8, IRGQ, IRX3, IRX4, IRX5, IRX6, ISL1, IST1, ISYNA1, ITGA10, ITGA6, ITPK1, ITPR1, ITSN2, IYD, JADE2, JAK1, JAK2, JAZF1, JOSD1, JUNB, JUND, KANSL1, KARS1, KAT5, KCNH4, KCNJ4, KCNK7, KCNN4, KCNQ1, KCNU1, KCTD1, KDM6B, KHDC4, KIF7, KISS1, KLC1, KLF1, KLF4, KLF5, KLHDC10, KLHDC4, KLHDC7A, KLHL18, KLHL26, KLHL38, KLHL42, KLHL5, KMO, KPNB1, KRAS, KREMEN1, KRIT1, KRTCAP2, KXD1, KYAT3, L3MBTL3, LAD1, LAMA2, LGALS3BP, LGMN, LGR6, LIN54, LIX1L, LMO4, LMX1B, LNP1, LPAR2, LPCAT1, LPCAT2, LRATD2, LRRC14B, LRRC2, LRRC25, LRRC37A, LRRC37A2, LRRC3B, LRRC41, LRRC56, LRRC8B, LRRD1, LRRIQ1, LRRN2, LSM11, LSM4, LSM6, LSP1, LTO1, LURAP1, LYL1, LYPD5, MACROD1, MAEA, MAFF, MAGI3, MAN1A2, MAN2B1, MAN2C1, MANSC4, MAP1LC3A, MAP1LC3B, MAP1LC3B2, MAP1S, MAP3K1, MAP3K11, MAPT, MASP2, MAST1, MAST3, MAU2, MBLAC2, MCC, MCHR1, MCM8, MCUR1, MDC1, MDM4, MED13L, MED21, MEF2B, MEFV, MEI1, MEOX1, MEP1B, METAP2, METTL5, METTL8, MICALL1, MIEF1, MIER3, MIPOL1, MKLN1, MKRN1, MLLT10, MLX, MMD, MMP24, MOAP1, MOB2, MPP4, MRE11, MRPL10, MRPL23, MRPL34, MRPL49, MRPS18C, MRPS30, MRPS31, MRPS35, MRTFA, MSI1, MSTO1, MTERF1, MTHFD1L, MTHFSD, MTMR11, MTREX, MTX1, MUC1, MUC2, MUC6, MUS81, MUTYH, MYC, MYCT1, MYEOV, MYO9B, MYRF, NACA, NACC1, NAGLU, NAPA, NAPG, NBEAL2, NBPF10, NBPF12, NCAN, NCOA1, NDUFA13, NDUFB1, NDUFB3, NEBL, NEDD8, NEK10, NET1, NF1, NF2, NFASC, NFE2L1, NFIX, NIBAN3, NIF3L1, NIT2, NKX2-1, NKX2-8, NLRC5, NMNAT1, NNT, NOL12, NOL7, NPAT, NPHP3, NPM1, NPTXR, NR1H3, NR2C2AP, NR2F1, NR2F6, NRBF2, NRIP1, NSF, NSMCE2, NSUN2, NSUN4, NTAQ1, NTHL1, NTN4, NUDT13, NUDT17, NUDT21, NUP107, NUP133, NUP205, NUP42, NUP54, NUP93, NUP98, NXF1, NXNL1, OCEL1, OGFOD1, OLA1, OPTC, OR14J1, OR2A7, OR2J2, ORC2, OSR1, OTUD7B, OVOL1, OXLD1, PABPN1, PACS1, PAIP1, PALB2, PALM3, PAM16, PAPPA, PAX9, PBRM1, PBX4, PCBD2, PCNP, PCNX3, PDCD1, PDCD5, PDE4D, PDE4DIP, PDLIM4, PDPK1, PDZK1, PEG10, PEX1, PEX11B, PEX14, PFDN2, PFKFB3, PGLS, PGPEP1, PHB1, PHB2, PHF5A, PHLDA3, PHTF1, PIAS3, PICK1, PIDD1, PIGH, PIK3C2B, PIK3CA, PIK3R3, PILRA, PILRB, PINLYP, PITPNB, PKD1, PKLR, PKP1, PLA2G1B, PLA2G6, PLAUR, PLD1, PLEKHA1, PLEKHA6, PLEKHD1, PLEKHF1, PLEKHH1, PLEKHH3, PLEKHM1, PLEKHO1, PLEKHS1, PLOD2, PLPBP, PLVAP, PMF1, PNPLA2, PNPO, PODXL, POGLUT3, POLR1G, POLR1H, POLR2D, POLR2F, POLR2I, POLR2J, POLR2L, POLR3C, POLR3G, POLR3GL, POMC, POMGNT1, PON2, PPA2, PPFIA1, PPIE, PPIL3, PPM1K, PPM1N, PPP1CB, PPP1R12B, PPP1R12C, PPP1R13L, PPP1R15B, PPP1R9A, PPP2R1A, PPP2R1B, PPP4R3A, PRC1, PRDX2, PRICKLE2, PRKAB2, PRKCQ, PRKRIP1, PRMT7, PRPF19, PRPF3, PRPF31, PRPF38A, PRPF8, PRUNE1, PSMA1, PSMA2, PSMA3, PSMA6, PSMB2, PSMB3, PSMB7, PSMB8, PSMB9, PSMC1, PSMC2, PSMC3IP, PSMC4, PSMD1, PSMD11, PSMD6, PSMD7, PSME3, PSORS1C1, PSORS1C2, PTDSS2, PTEN, PTGER1, PTH1R, PTHLH, PTPN22, PTPN23, PTPN4, PTPRK, PVR, PXN, PYY, RAB11FIP1, RAB35, RAB3A, RAB5C, RAD23A, RAD23B, RAD50, RAD51B, RAD51C, RAD54L, RALB, RAMP2, RAN, RANBP9, RAPGEF4, RARA, RASA2, RASA4, RASSF7, RB1, RBL2, RBM17, RBM19, RBM48, RBM4B, RBM6, RBM8A, RBMXL1, RBP7, RBX1, RCCD1, RECQL, RELA, RELL1, REN, RETREG1, RETREG3, REX1BD, RFX1, RFXANK, RGS17, RHBDD3, RHOD, RHOF, RIC8A, RIN3, RMND1, RNASEH2A, RNASEH2C, RNF115, RNF135, RNF139, RNF213, RNF7, RNPEP, RPA1, RPA2, RPGRIP1L, RPL10A, RPL11, RPL12, RPL13, RPL14, RPL18, RPL18A, RPL19, RPL23A, RPL24, RPL26, RPL27, RPL3, RPL31, RPL32, RPL34, RPL35, RPL36, RPL37, RPL37A, RPL38, RPL4, RPL5, RPL6, RPL7, RPL7A, RPLP0, RPLP2, RPN2, RPS11, RPS13, RPS14, RPS15, RPS15A, RPS17, RPS18, RPS19, RPS20, RPS23, RPS24, RPS27A, RPS3, RPS3A, RPS5, RPS6, RPS6KA5, RPS7, RPS8, RPS9, RPSA, RRM1, RSBN1, RTBDN, RTN2, RUMY2, RUSC1, RUVBL1, RUVBL2, SACK1A, SAMD3, SAMD9, SAMSN1, SART1, SART3, SCAMP3, SCAMP5, SCARA5, SCT, SCTR, SCYL1, SDC1, SDHA, SDHB, SEC22B, SEC31A, SEM1, SETBP1, SETD2, SETD9, SF3A1, SF3A2, SF3B1, SF3B2, SF3B3, SF3B4, SF3B5, SFMBT2, SFPQ, SGCE, SGSM3, SH3TC2, SHISA8, SIPA1, SIRT4, SIRT5, SIVA1, SKIC8, SKIDA1, SLC12A7, SLC14A2, SLC16A1, SLC22A5, SLC25A12, SLC25A13, SLC25A17, SLC25A21, SLC25A22, SLC25A26, SLC25A42, SLC26A1, SLC27A1, SLC30A8, SLC37A3, SLC38A10, SLC39A9, SLC4A7, SLC50A1, SLC6A15, SLC6A18, SLC6A19, SLC6A2, SLC6A3, SLX4, SMAD4, SMARCAL1, SMC3, SMG9, SMIM7, SMIM8, SMN2, SNRNP200, SNRNP27, SNRPD1, SNRPD2, SNRPE, SNTN, SNU13, SNUPN, SNX32, SOX13, SOX4, SP3, SP5, SPATA17, SPATA18, SPC24, SPDEF, SPDYA, SPPL2C, SPRING1, SRCAP, SREBF2, SRFBP1, SRGAP2C, SRL, SRM, SRSF1, SRSF3, SRSF9, SSBP2, SSBP4, ST13, STAT1, STAT5A, STAT5B, STH, STK10, STK11, STK38L, STRADB, STT3B, STX10, STXBP4, SUB1, SUDS3, SUGP1, SUGP2, SULT4A1, SUN2, SUPT5H, SUPT6H, SUPV3L1, SURF1, SYCE2, SYMPK, SYNE1, SYNPR, SYT8, TAB2, TACC2, TALDO1, TAP1, TAP2, TAPBPL, TARDBP, TASOR2, TAX1BP1, TBC1D1, TBC1D16, TBC1D23, TBC1D24, TBC1D31, TBX3, TBX5, TC2N, TCAF1, TCF7L2, TEF, TEFM, TENT5A, TENT5C, TERT, TET2, TFAP2A, TFAP2C, TFAP4, TFG, TFIP11, TFPI2, TGFBR2, THBS3, THOC5, THOC7, TIMM10, TLCD5, TLK1, TLR1, TLR10, TM6SF2, TMC4, TMEM101, TMEM161A, TMEM167A, TMEM184B, TMEM185B, TMEM237, TMEM244, TMEM245, TMEM254, TMEM45A, TMEM59L, TMEM69, TMEM80, TMIE, TMPRSS6, TNC, TNFRSF13C, TNFSF10, TNNI1, TNNT3, TNPO2, TNS1, TOB2, TOMM70, TOP2B, TOX3, TP53, TP53BP1, TPP2, TRAK2, TRAP1, TRAPPC2L, TRIAP1, TRIL, TRIM26, TRIM27, TRIM32, TRIM33, TRIM4, TRIM46, TRIOBP, TRIP13, TRIP6, TRIR, TRMT1, TRMT61B, TRMU, TRPS1, TRPT1, TSPAN1, TSPAN19, TSPAN4, TSPAN5, TSSK6, TTC28, TTC7B, TTLL12, TUBA1B, TUBAL3, TUBG1, TUBG2, TUBGCP2, TXNIP, TYW2, U2AF1, U2AF2, UBA52, UBD, UBE2T, UBLCP1, UCN3, UNC13A, UNC45A, UPF1, UQCRH, UQCRQ, URI1, USHBP1, USP19, USP25, USP39, UVSSA, VANGL1, VASN, VASP, VCAN, VCP, VDAC1, VEZT, VGLL3, VPS25, VPS33B, VPS45, VPS51, VPS52, WARS2, WDR12, WDR43, WDR83, WDR83OS, WNK4, WNT3, WNT7B, XAB2, XBP1, XPNPEP3, XPO1, XRCC2, XRCC5, XRCC6, XRN1, YAP1, YBEY, YJEFN3, YJU2B, YWHAZ, YY1, ZBTB2, ZBTB38, ZBTB7B, ZC3H11A, ZC3HC1, ZCCHC10, ZCCHC24, ZCCHC9, ZFP36L1, ZFPM2, ZFR, ZFYVE26, ZHX1, ZHX2, ZKSCAN8, ZMIZ1, ZNF101, ZNF155, ZNF165, ZNF207, ZNF222, ZNF230, ZNF234, ZNF283, ZNF284, ZNF311, ZNF322, ZNF334, ZNF354A, ZNF404, ZNF500, ZNF506, ZNF652, ZNF697, ZNF703, ZNF714, ZNF75A, ZNF786, ZNF823, ZNF90, ZNF93, ZNRF3, ZSCAN23, ZSCAN29, ZSCAN31, ZSWIM5

Column: 13059_2023_2898_MOESM3_ESM.xlsx-CRISPRi-Gene; 13059_2023_2898_MOESM4_ESM.xlsx-Raw_counts_CRISPRi_3D-Gene; 13059_2023_2898_MOESM5_ESM.xlsx-MAGeCK_CRISPRi_3D-Unnamed_0
Genes (1413): AAMP, ABHD8, ABI3BP, ABRAXAS1, ACAT1, ACO2, ACOT12, ACTN1, ADAM15, ADAM29, ADAMTS15, ADAMTS9, ADAP2, ADCY3, ADCY9, ADGRA2, ADGRD2, ADGRG7, ADIPOR1, ADRB3, ADSL, ADSS1, AFF4, AHI1, AHRR, AKAP1, AKAP12, AKAP7, AKAP9, AKR1C1, AKR1C2, AKR1C3, AKR1C4, AKR1C8, AKT1, AKTIP, ALK, ALS2CL, ALX1, AMDHD2, AMFR, ANKFN1, ANKIB1, ANKLE1, ANKRD16, ANKRD34A, ANKRD34B, ANKRD35, ANKRD55, ANO1, ANO8, ANP32E, ANXA11, ANXA13, AOPEP, AOX1, AP2A2, AP4B1, AP5B1, APC, APH1A, APLNR, APOBEC3A, APOBEC3B, APOBEC3D, APOBEC3F, APOC1, AQP4, AQR, ARCN1, ARHGAP18, ARHGAP27, ARHGAP32, ARHGDIB, ARHGEF19, ARID2, ARL17A, ARL17B, ARL8B, ARMC3, ARMC6, ARPC2, ARRDC3, ASB13, ASB4, ASCC2, ASCL2, ASTN2, ATAD2, ATAD5, ATE1, ATF4, ATF7IP, ATG10, ATM, ATP13A1, ATP2B4, ATP5F1A, ATP5ME, ATP6V0A1, ATR, ATXN1, ATXN10, ATXN7, AZGP1, AZI2, AZIN1, B2M, B3GNT2, B3GNT4, BABAM1, BAG3, BAIAP2L2, BANF1, BARX2, BAZ1B, BBS1, BBS2, BCKDHB, BCL2L15, BDH2, BECN1, BEST2, BHLHE40, BICDL1, BMI1, BOLA1, BORCS8, BORCS8-MEF2B, BRCA1, BRCA2, BRD9, BRF2, BRIP1, BRIX1, BRMS1, BTN2A1, BTN2A2, BTN3A1, BTN3A2, BZW1, C11orf65, C11orf68, C16orf95, C1QTNF1, C21orf91, C22orf31, C5orf15, CACNA1A, CADPS, CALML3, CALML5, CALR, CANT1, CAPNS2, CARD10, CASD1, CASKIN1, CASP10, CASP8, CASZ1, CATSPER2, CATSPERB, CATSPERT, CAVIN1, CBX2, CBX4, CBX6, CBX8, CBY1, CCDC117, CCDC12, CCDC127, CCDC170, CCDC18, CCDC38, CCDC40, CCDC43, CCDC87, CCDC88C, CCDC91, CCHCR1, CCND1, CCNE1, CCNF, CCR10, CCR2, CCT3, CCT4, CCT6A, CCT7, CCT8, CD151, CD160, CD2, CD274, CD58, CDC25A, CDC27, CDC40, CDC5L, CDCA7, CDCA7L, CDH1, CDH2, CDHR5, CDK4, CDK5RAP3, CDKAL1, CDKN2A, CDYL2, CEND1, CENPO, CENPS, CENPS-CORT, CES1, CFAP251, CFL1, CFLAR, CHD1L, CHD4, CHD9, CHEK1, CHEK2, CHID1, CHML, CHMP2A, CHMP6, CHN2, CHST9, CIART, CIB4, CILP2, CIMIP2C, CIROZ, CITED4, CKMT2, CKS1B, CLBA1, CLEC18A, CLIP4, CLK1, CLK2, CLPTM1L, CLTC, CMC1, CMC2, CMSS1, CMTR2, CNTD1, CNTNAP1, COA3, COASY, COIL, COL1A2, COL26A1, COL8A1, COMMD3, COMMD3-BMI1, COMP, COPA, COPB1, COPE, COPS2, COPS4, COPS6, COPS8, COPZ1, COQ2, COQ5, CORO7, CORO7-PAM16, COX11, COX6A1, CPLX1, CPNE1, CPOX, CPSF2, CPT1A, CPVL, CRACR2B, CREB5, CREBBP, CRHR1, CRIP2, CRISPLD1, CRLF1, CRLF3, CRTC1, CSDE1, CSE1L, CSNK1E, CSRP1, CST6, CTDNEP1, CTLA4, CTSD, CTSW, CUL5, CUX1, CXXC4, CYBRD1, CYP2D7, CYP51A1, DAND5, DAP3, DCAF17, DCAKD, DCBLD2, DCLRE1B, DCPH1, DCST2, DDA1, DDAH1, DDB1, DDR1, DDX10, DDX18, DDX46, DDX49, DDX51, DEAF1, DESI1, DFFA, DGKQ, DGLUCY, DHFR, DHPS, DHRS3, DHX29, DLGAP2, DLX1, DLX2, DNAAF19, DNAJA3, DNAJC1, DNAJC27, DNAL4, DNASE1, DNASE2, DNM2, DNMT3A, DPM3, DRAP1, DRD4, DUSP4, DYDC2, DYNC1H1, DYNC1I2, DYNLL1, DYNLRB2, E2F3, EBF1, EBLN1, ECT2, ECT2L, EDEM1, EDEM2, EDN1, EEF1AKMT2, EEF2, EFEMP2, EFNA1, EFNA3, EFNA4, EFR3B, EFTUD2, EHBP1L1, EHD1, EIF1AD, EIF2B4, EIF2S2, EIF3A, EIF3B, EIF3D, EIF3F, EIF3G, EIF3H, EIF3I, EIF4A3, ELK3, ELL, ENDOV, ENPP7, ENTREP3, EOMES, EP300, EPB41L4A, EPB41L5, EPS8L2, ERAP1, ERAP2, ERBB2, ERCC1, ERGIC2, ERH, ERLIN2, ESR1, ESRRG, ETF1, ETNK2, EVI2B, EWSR1, EXO1, EXOSC10, EXPH5, EZH1, FAM114A1, FAM149B1, FAM174B, FAM91A1, FANCC, FANCM, FAR2, FARSA, FAT4, FBH1, FBLN1, FBLN5, FBXO16, FBXO31, FBXO32, FBXO8, FBXW12, FBXW9, FDPS, FERMT1, FES, FGF10, FGFR2, FH, FIBP, FILIP1L, FIS1, FKBP8, FLACC1, FLI1, FLOT1, FMNL1, FMOD, FNDC3B, FOXA1, FOXC2, FOXI1, FOXL1, FRY, FSCN2, FSTL4, FTO, FTSJ3, FURIN, G6PC3, GABBR1, GAD1, GADD45GIP1, GAL, GALNT16, GAPT, GAR1, GATA3, GATAD1, GATAD2A, GATC, GATD1, GBA1, GCAT, GCDH, GCN1, GDAP2, GDF15, GDF9, GDI2, GET3, GFOD1, GFUS, GHDC, GHR, GHSR, GLI2, GLIS2, GMIP, GNL3, GOLGA5, GOLT1A, GON4L, GORASP2, GOSR1, GOT1L1, GPATCH2, GPBP1, GPBP1L1, GPCPD1, GPR156, GPR37L1, GPR68, GRHL2, GSDME, GSE1, GSK3B, GSTCD, GSTM1, GSTM2, GSTM3, GSTM4, GSTM5, GTF2IRD2B, GTF3C4, GTPBP1, GTPBP10, GTPBP3, H2AC20, H2AC21, H2AX, H2BC13, H2BC21, H2BC5, H4C13, H4C15, H4C16, HABP2, HAO2, HAT1, HAUS8, HCFC1R1, HCN1, HCN3, HCRT, HDDC3, HEATR1, HELQ, HEPACAM2, HEXIM1, HIBADH, HIPK1, HJV, HLA-A, HLF, HMOX2, HNF4G, HNRNPC, HNRNPK, HNRNPM, HNRNPU, HOMER3, HOOK2, HPSE, HRAS, HRK, HROB, HS2ST1, HSCB, HSF2, HSPA13, HSPA4, HSPA9, HSPE1, HTRA1, HYCC2, ID4, IER2, IER3, IFI30, IFNE, IFNGR1, IFNGR2, IFT172, IGFBP5, IGSF21, IL15RA, IL2RA, IL6ST, IMP3, INF2, INHBB, INSL3, INTS12, INTS9, IPO9, IQCN, IRF1, IRF2, IRF8, IRGQ, IRX3, IRX4, IRX5, IRX6, ISL1, IST1, ISYNA1, ITGA10, ITGA6, ITPK1, ITPR1, ITSN2, IYD, JADE2, JAK1, JAK2, JAZF1, JOSD1, JUNB, JUND, KANSL1, KARS1, KAT5, KCNH4, KCNJ4, KCNK7, KCNN4, KCNQ1, KCNU1, KCTD1, KDM6B, KHDC4, KIF7, KISS1, KLC1, KLF1, KLF4, KLF5, KLHDC10, KLHDC4, KLHDC7A, KLHL18, KLHL26, KLHL38, KLHL42, KLHL5, KMO, KPNB1, KRAS, KREMEN1, KRIT1, KRTCAP2, KXD1, KYAT3, L3MBTL3, LAD1, LAMA2, LGALS3BP, LGMN, LGR6, LIN54, LIX1L, LMO4, LMX1B, LNP1, LPAR2, LPCAT1, LPCAT2, LRATD2, LRRC14B, LRRC2, LRRC25, LRRC37A, LRRC37A2, LRRC3B, LRRC41, LRRC56, LRRC8B, LRRD1, LRRIQ1, LRRN2, LSM11, LSM4, LSM6, LSP1, LTO1, LURAP1, LYL1, LYPD5, MACROD1, MAEA, MAFF, MAGI3, MAN1A2, MAN2B1, MAN2C1, MANSC4, MAP1LC3A, MAP1LC3B, MAP1LC3B2, MAP1S, MAP3K1, MAP3K11, MAPT, MASP2, MAST1, MAST3, MAU2, MBLAC2, MCC, MCHR1, MCM8, MCUR1, MDC1, MDM4, MED13L, MED21, MEF2B, MEFV, MEI1, MEOX1, MEP1B, METAP2, METTL5, METTL8, MICALL1, MIEF1, MIER3, MIPOL1, MKLN1, MKRN1, MLLT10, MLX, MMD, MMP24, MOAP1, MOB2, MPP4, MRE11, MRPL10, MRPL23, MRPL34, MRPL49, MRPS18C, MRPS30, MRPS31, MRPS35, MRTFA, MSI1, MSTO1, MTERF1, MTHFD1L, MTHFSD, MTMR11, MTREX, MTX1, MUC1, MUC2, MUC6, MUS81, MUTYH, MYC, MYCT1, MYEOV, MYO9B, MYRF, NACA, NACC1, NAGLU, NAPA, NAPG, NBEAL2, NBPF10, NBPF12, NCAN, NCOA1, NDUFA13, NDUFB1, NDUFB3, NEBL, NEDD8, NEK10, NET1, NF1, NF2, NFASC, NFE2L1, NFIX, NIBAN3, NIF3L1, NIT2, NKX2-1, NKX2-8, NLRC5, NMNAT1, NNT, NOL12, NOL7, NPAT, NPHP3, NPM1, NPTXR, NR1H3, NR2C2AP, NR2F1, NR2F6, NRBF2, NRIP1, NSF, NSMCE2, NSUN2, NSUN4, NTAQ1, NTHL1, NTN4, NUDT13, NUDT17, NUDT21, NUP107, NUP133, NUP205, NUP42, NUP54, NUP93, NUP98, NXF1, NXNL1, OCEL1, OGFOD1, OLA1, OPTC, OR14J1, OR2A7, OR2J2, ORC2, OSR1, OTUD7B, OVOL1, OXLD1, PABPN1, PACS1, PAIP1, PALB2, PALM3, PAM16, PAPPA, PAX9, PBRM1, PBX4, PCBD2, PCNP, PCNX3, PDCD1, PDCD5, PDE4D, PDE4DIP, PDLIM4, PDPK1, PDZK1, PEG10, PEX1, PEX11B, PEX14, PFDN2, PFKFB3, PGLS, PGPEP1, PHB1, PHB2, PHF5A, PHLDA3, PHTF1, PIAS3, PICK1, PIDD1, PIGH, PIK3C2B, PIK3CA, PIK3R3, PILRA, PILRB, PINLYP, PITPNB, PKD1, PKLR, PKP1, PLA2G1B, PLA2G6, PLAUR, PLD1, PLEKHA1, PLEKHA6, PLEKHD1, PLEKHF1, PLEKHH1, PLEKHH3, PLEKHM1, PLEKHO1, PLEKHS1, PLOD2, PLPBP, PLVAP, PMF1, PNPLA2, PNPO, PODXL, POGLUT3, POLR1G, POLR1H, POLR2D, POLR2F, POLR2I, POLR2J, POLR2L, POLR3C, POLR3G, POLR3GL, POMC, POMGNT1, PON2, PPA2, PPFIA1, PPIE, PPIL3, PPM1K, PPM1N, PPP1CB, PPP1R12B, PPP1R12C, PPP1R13L, PPP1R15B, PPP1R9A, PPP2R1A, PPP2R1B, PPP4R3A, PRC1, PRDX2, PRICKLE2, PRKAB2, PRKCQ, PRKRIP1, PRMT7, PRPF19, PRPF3, PRPF31, PRPF38A, PRPF8, PRUNE1, PSMA1, PSMA2, PSMA3, PSMA6, PSMB2, PSMB3, PSMB7, PSMB8, PSMB9, PSMC1, PSMC2, PSMC3IP, PSMC4, PSMD1, PSMD11, PSMD6, PSMD7, PSME3, PSORS1C1, PSORS1C2, PTDSS2, PTEN, PTGER1, PTH1R, PTHLH, PTPN22, PTPN23, PTPN4, PTPRK, PVR, PXN, PYY, RAB11FIP1, RAB35, RAB3A, RAB5C, RAD23A, RAD23B, RAD50, RAD51B, RAD51C, RAD54L, RALB, RAMP2, RAN, RANBP9, RAPGEF4, RARA, RASA2, RASA4, RASSF7, RB1, RBL2, RBM17, RBM19, RBM48, RBM4B, RBM6, RBM8A, RBMXL1, RBP7, RBX1, RCCD1, RECQL, RELA, RELL1, REN, RETREG1, RETREG3, REX1BD, RFX1, RFXANK, RGS17, RHBDD3, RHOD, RHOF, RIC8A, RIN3, RMND1, RNASEH2A, RNASEH2C, RNF115, RNF135, RNF139, RNF213, RNF7, RNPEP, RPA1, RPA2, RPGRIP1L, RPL10A, RPL11, RPL12, RPL13, RPL14, RPL18, RPL18A, RPL19, RPL23A, RPL24, RPL26, RPL27, RPL3, RPL31, RPL32, RPL34, RPL35, RPL36, RPL37, RPL37A, RPL38, RPL4, RPL5, RPL6, RPL7, RPL7A, RPLP0, RPLP2, RPN2, RPS11, RPS13, RPS14, RPS15, RPS15A, RPS17, RPS18, RPS19, RPS20, RPS23, RPS24, RPS27A, RPS3, RPS3A, RPS5, RPS6, RPS6KA5, RPS7, RPS8, RPS9, RPSA, RRM1, RSBN1, RTBDN, RTN2, RUMY2, RUSC1, RUVBL1, RUVBL2, SACK1A, SAMD3, SAMD9, SAMSN1, SART1, SART3, SCAMP3, SCAMP5, SCARA5, SCT, SCTR, SCYL1, SDC1, SDHA, SDHB, SEC22B, SEC31A, SETBP1, SETD2, SETD9, SF3A1, SF3A2, SF3B1, SF3B2, SF3B3, SF3B4, SF3B5, SFMBT2, SFPQ, SGCE, SGSM3, SH3TC2, SHISA8, SIPA1, SIRT4, SIRT5, SIVA1, SKIC8, SKIDA1, SLC12A7, SLC14A2, SLC16A1, SLC22A5, SLC25A12, SLC25A13, SLC25A17, SLC25A21, SLC25A22, SLC25A26, SLC25A42, SLC26A1, SLC27A1, SLC30A8, SLC37A3, SLC38A10, SLC39A9, SLC4A7, SLC50A1, SLC6A15, SLC6A18, SLC6A19, SLC6A2, SLC6A3, SLX4, SMAD4, SMARCAL1, SMC3, SMG9, SMIM7, SMIM8, SMN2, SNRNP200, SNRNP27, SNRPD1, SNRPD2, SNRPE, SNTN, SNU13, SNUPN, SNX32, SOX13, SOX4, SP3, SP5, SPATA17, SPATA18, SPC24, SPDEF, SPDYA, SPPL2C, SPRING1, SRCAP, SREBF2, SRFBP1, SRGAP2C, SRL, SRM, SRSF1, SRSF3, SRSF9, SSBP2, SSBP4, ST13, STAT1, STAT5A, STAT5B, STH, STK10, STK11, STK38L, STRADB, STT3B, STX10, STXBP4, SUB1, SUDS3, SUGP1, SUGP2, SULT4A1, SUN2, SUPT5H, SUPT6H, SUPV3L1, SURF1, SYCE2, SYMPK, SYNE1, SYNPR, SYT8, TAB2, TACC2, TALDO1, TAP1, TAP2, TAPBPL, TARDBP, TASOR2, TAX1BP1, TBC1D1, TBC1D16, TBC1D23, TBC1D24, TBC1D31, TBX3, TBX5, TC2N, TCAF1, TCF7L2, TEF, TEFM, TENT5A, TENT5C, TERT, TET2, TFAP2A, TFAP2C, TFAP4, TFG, TFIP11, TFPI2, TGFBR2, THBS3, THOC5, THOC7, TIMM10, TLCD5, TLK1, TLR1, TLR10, TM6SF2, TMC4, TMEM101, TMEM161A, TMEM167A, TMEM184B, TMEM185B, TMEM237, TMEM244, TMEM245, TMEM254, TMEM45A, TMEM59L, TMEM69, TMEM80, TMIE, TMPRSS6, TNC, TNFRSF13C, TNFSF10, TNNI1, TNNT3, TNPO2, TNS1, TOB2, TOMM70, TOP2B, TOX3, TP53, TP53BP1, TPP2, TRAK2, TRAP1, TRAPPC2L, TRIAP1, TRIL, TRIM26, TRIM27, TRIM32, TRIM33, TRIM4, TRIM46, TRIOBP, TRIP13, TRIP6, TRIR, TRMT1, TRMT61B, TRMU, TRPS1, TRPT1, TSPAN1, TSPAN19, TSPAN4, TSPAN5, TSSK6, TTC28, TTC7B, TTLL12, TUBA1B, TUBAL3, TUBG1, TUBG2, TUBGCP2, TXNIP, TYW2, U2AF1, U2AF2, UBA52, UBD, UBE2T, UBLCP1, UCN3, UNC13A, UNC45A, UPF1, UQCRH, UQCRQ, URI1, USHBP1, USP19, USP25, USP39, UVSSA, VANGL1, VASN, VASP, VCAN, VCP, VDAC1, VEZT, VGLL3, VPS25, VPS33B, VPS45, VPS51, VPS52, WARS2, WDR12, WDR43, WDR83, WDR83OS, WNK4, WNT3, WNT7B, XAB2, XBP1, XPNPEP3, XPO1, XRCC2, XRCC5, XRCC6, XRN1, YAP1, YBEY, YJEFN3, YJU2B, YWHAZ, YY1, ZBTB2, ZBTB38, ZBTB7B, ZC3H11A, ZC3HC1, ZCCHC10, ZCCHC24, ZCCHC9, ZFP36L1, ZFPM2, ZFR, ZFYVE26, ZHX1, ZHX2, ZKSCAN8, ZMIZ1, ZNF101, ZNF155, ZNF165, ZNF207, ZNF222, ZNF230, ZNF234, ZNF283, ZNF284, ZNF311, ZNF322, ZNF334, ZNF354A, ZNF404, ZNF500, ZNF506, ZNF652, ZNF697, ZNF703, ZNF714, ZNF75A, ZNF786, ZNF823, ZNF90, ZNF93, ZNRF3, ZSCAN23, ZSCAN29, ZSCAN31, ZSWIM5
